Source: Rummagene, which extracts columns of genes from supplementary tables. Genes are given as human symbols even where the study used another organism, and not in the table's order.

Genes (99): PTEN MAPK12 HIF1A PPP3R1 NFKBIA CD3G PRF1 CD274 TLR2 TRAF6 PMAIP1 PTPN11 PLCG1 MAP2K1 PIK3R1 MYD88 RASGRP1 STAT3 KRAS CTSL CD3E CSF2RB PPP3CB JAK2 PIK3R3 EGFR NRAS BIRC3 LCK EML4 NFKB1 RELA MAPK3 IKBKB ZAP70 JUN LAT LMNB2 NFKBIE CSNK2A1 CHUK MAPK11 JAK1 TICAM2 CD4 MAP2K2 IL3RA PTPN6 MAP2K3 AKT1 MTOR TLR4 IFNG AKT2 FADD MAP2K6 MAPK14 PRKCQ AKT3 CTSH IKBKG MAP3K3 NFATC2 NFATC1 RAF1 CTSS FOS CD28 PPP3CA GZMB BIRC5 BID PIK3CD PIK3CA PPP3CC MAPK13 CSNK2A2 PIK3R2 PDCD1 TICAM1 CASP7 HTRA2 CD3D BATF3 BATF NFATC3 PIK3CB CASP2 HRAS MAPK1 CD247 MAP3K5 NFKBIB CSNK2B BATF2 IFNGR1 IFNGR2 STAT1 CTSK
Column: 12105_2025_1798_MOESM3_ESM.xlsx-Sheet1-gene

Paper: PMC12092928
